Source: Rummagene, which extracts columns of genes from supplementary tables. Genes are given as human symbols even where the study used another organism, and not in the table's order.

Genes (20): GARRE1 ZNF254 DHX34 SBNO2 MVB12A BST2 JAK3 PLIN5 ZNF224 RASGRP4 LILRA5 GRAMD1A FPR1 VAV1 RFX2 VASP FCGRT NUCB1 FFAR2 CACNG6
Column: main.nxml--Chromosomal_location
Caption: total of 23 gene fusions were identified in twin brothers by using TopHat-fuse analysis (**Table 2**)  Gene fusions detected in the monozygotic twin brothers with childhood PMFChrIGLL5FAM109BLOC399715SUDS3P1FKBP8GRINASTIM1SSU72GALNT10LOC100129361TMEM106AJAZF1-AS1LIMD2

Genes (21): NIBAN3 APOC1 SMIM24 ARHGAP33 GMFG CCDC97 PLPPR2 DUS3L TUBB4B SHKBP1 WDR62 NFIX SPC24 PRDX2 UBE2S KLF1 ZNF264 ZNF274 EGLN2 BLVRB RETN
Column: main.nxml--Expression_level_FPKM_1

Genes (11): ELL JAZF1 PFKFB3 PRR4 MAP3K3 SMDT1 NADK PARP10 CCDC200 SUDS3 MFAP3
Column: main.nxml--Left

Genes (9): FKBP8 STIM1 TMEM106A PHETA2 GRINA LIMD2 IGLL5 GALNT10 SSU72
Column: main.nxml--No_of_spanning_mate_pairs

Genes (800): ERICH1 POR RNF24 KMT5B RAB24 BTN2A1 ACAP2 RCL1 RAB13 CCL4 XK KBTBD7 NIBAN3 NCAPH CHMP2A GTF2H2 INPP4A HMBS GPR65 GATA1 MAPK3 ECE1 CAP1 KBTBD6 DUSP3 RBMS1 AHSP RC3H2 SLC25A44 TSPAN5 GPR141 EGLN2 IFNGR2 BPGM ZSWIM6 FHDC1 ESPL1 SF1 PHF11 TACC3 XRN2 TMOD3 SERPINB9 CDC42EP4 FAM219A GRAP2 IFI6 RABGGTB IRF9 SOD2 DYRK2 APOL6 TSPYL1 HIC2 CIT DTX1 TMEM71 TOR1A GALM TNFRSF13C PANX2 FPR1 CARD16 LTN1 IL2RG NT5C3A ARG1 TOPORS IFIT1B TNFAIP2 SCAF4 CTDP1 NABP1 CIMAP1B LY96 TK1 DNMT3A SLC25A12 JAK3 RASSF2 SCYL1 ITPK1 KLHL2 FAXDC2 SP4 ZYG11B RFFL SBNO2 ST3GAL4 MAP3K1 LMNA GPR84 PIGV UBB PTPN7 GSTK1 ZNF438 UVSSA R3HDM4 PPM1M FCHO2 TRAPPC14 CCDC28A TATDN3 IFIH1 BCL6 IP6K1 IL18R1 FMR1 SLC14A1 FAM120A LPCAT3 CKAP2 ZNF354A RRM2 PSMB3 PITPNM2 TBKBP1 GSDMD TECPR2 STRAP TALDO1 RGCC OASL SPATC1 PTTG1 RHAG MAML2 ABCA13 TRIM58 NCAPG ST6GALNAC4 PGGHG CAMK2G SH3GLB1 KANSL2 WARS1 KIAA0232 KCNK5 GLRX5 AQP9 FAM178B BLVRB MIMS2 PITHD1 GRAMD1A VAV1 OLIG1 CAMK4 MTM1 CAMKK2 TMEM120B ORC6 ARHGAP9 IFITM2 TUBB6 LHFPL2 CBX4 CAMK1D OAS3 VASP CLEC4D LIMD2 ZNF224 PGS1 KREMEN1 MAML3 NEDD9 GYPB PCYT1A NFXL1 RAB11FIP4 RASGRP1 ANKRD9 MICU1 UBQLN2 SLC43A1 NFIX UROS SBF2 SRC NCKAP1L CCNE1 HDAC7 TSNAX APOC1 REPS2 S100A4 EPB42 CDCA4 ZFP36L1 SSH2 CDCA5 PLEKHO2 ARHGAP26 RHOQ MR1 SLC8A1 PDIA4 BCL2L1 BAG3 MPZL2 HYCC2 HAL CCL2 CANT1 STN1 SLC45A4 HIP1 CCNA2 F2R CTNNA1 RNASET2 SH2B2 CACNG6 EIF2AK3 VPS26C STARD10 CD9 FOXM1 FLII NUDT5 LUZP1 ALPL IFITM1 SYK CD82 SERPING1 KSR1 SORL1 JCHAIN KLF1 SP1 PRKCA FUT4 PAGE2B MSL3 BIN2 ALAS2 CNBP DOCK4 TUT7 SLK DTL LMNB1 TFR2 RBL2 TRIM25 ZNG1B ORC1 FBXO6 SLC38A5 TOP3A HERC5 ARMC5 RALB GOLM2 MON2 H1-0 WDR74 HBQ1 ZNF106 ISG20 ZBTB48 PFKFB2 RECQL4 ALOX5 LAMTOR4 TDRD7 CD44 N4BP2L1 STARD4 LPGAT1 UBE2D1 PNN DNAJC9 PYCR1 PARP4 CREB5 GARRE1 GRK3 NAIP WDR44 CARS1 NCF4 IFI44 NQO2 ME2 IRF2BPL AP5M1 ZNF862 ATP6V1C1 SEC24D PNPT1 ACP3 CHD8 GYPC MOV10 MSN ZNF367 THOC5 ARHGAP33 HEATR5A MYBL2 CLEC2B QPCT SIAH2 HIPK3 EMSY CKAP2L NAMPT ADGRE1 SPATA13 FFAR2 TMEM120A NSFL1C ATF6 BASP1 KCNH2 TAGLN2 PPBP PHOSPHO1 BUB1B UBE2B YPEL4 AKAP13 SSH3 FES IRF7 TNFSF13B KCTD11 SETDB1 MOB1A MAP3K11 PKLR PRKACA SLC7A5 PARP12 VEGFA SPTB MAN2B2 CLIP1 C4orf46 ATG14 LGALS9 GNG10 ADCY7 DPP8 WSB2 SHCBP1 JAK1 ZSCAN16 SOS2 FBXL5 HERC6 HIVEP1 KLHL5 TEP1 ZYX NPEPPS ARSG CA1 APOBEC3A EEIG2 PXN KCTD2 SORD SPTLC2 CCNB2 IGF2R DSE WASHC4 CENPW SLC6A8 WWC3 PLXDC2 TMEM65 CAMTA2 CA2 TMEM33 MED21 OSGIN2 MILR1 TUBB4B ZNF185 JPT1 TCF20 PLCB2 MVB12A CDC42SE1 POLB TAB2 KIF23 ITGAX AURKB TRAF4 EIF4E3 PRC1 ASNS MICAL2 NIBAN1 IPMK SPC24 PHF20 TENT5C STX17 STAG2 TVP23B TRA2B CDCA8 IRAK4 SMPDL3A GLG1 CNN2 APBB3 SLC26A8 LIMK2 ATP10D GYPA SLC9A1 RAB11A FCGRT TBL1X KIF3C THBD PHF21A ZNF587B COP1 CPQ TPX2 SOCS3 RFX2 IFITM3 RBM5 HEMGN HBM NPRL3 ACSL1 TENT4A SCARF1 CD84 SEC23A CD24 XKR8 PLK1 UBA7 IFI44L FNDC3B SEL1L RETN TXNDC12 CLN8 EPC2 STEAP3 SELENBP1 RAB22A DDX60L RBP7 ST8SIA4 GBP5 IFNAR2 IQGAP3 THRAP3 WSB1 P2RX7 RETSAT PARP8 EHBP1L1 GRB2 ZNF319 BCL11B PDE6H HAUS4 FECH PSME1 MLX ISG15 NLRP1 ANLN MAPK13 SPAG5 DUS3L CMPK2 PPP1R21 PLPPR2 MYBPC3 PEX19 CENPC CBL VMP1 COL1A2 SMIM24 GBP2 CMTM6 AKNA MARCO SEC22B PBXIP1 SPIN4 TBC1D3B NUB1 RNF149 TET2 RCAN3 SLC4A1 CR1 IL1B TXNDC5 YBX3 PTPRJ SFPQ COPS2 PCLAF ZFTRAF1 MSRB2 TNFRSF10A CLEC4E CEP63 ANKRD13A KEL LYN CKS2 PPP1R11 SRBD1 PROK2 PTEN PPP4R1 SIPA1 TUBB1 C6orf47 DPYD HELZ2 CDC20 CCNJL TAOK1 ANK1 BAG4 TRIM22 PRDX2 CCDC97 RFWD3 JAK2 DHRS3 ZNF274 DICER1 SEMA4A MTHFS IFIT5 FKBP5 HAUS2 ZNF445 CD53 ASB8 C21orf58 CREB1 TOM1L2 SNCA SUPV3L1 CNOT1 HMGA1 LSP1 SCAF11 MME ZHX2 GMPR ATG16L2 ERO1A WDR62 WAS UBE2Q1 UBE2W SLC25A39 ZNF264 TGFBR1 CAPZA1 GNLY MS4A7 STRADB PRMT2IP BIRC5 RBM38 YWHAB GK CITED2 PRKAG2 FADS2 PRSS33 GTF2A1 AKT1 CYB5R4 PTBP3 SHKBP1 E2F2 ALOX15 RIPOR3 COL1A1 MX1 WASHC3 NUMB MAPK14 CTBS F5 ZNF254 BAZ1A GMIP BICDL1 MEF2A TNFRSF10D SMPD3 AIF1 TFEC STAT5B RSAD2 ZNF609 ITGAL ZNF117 MSL1 RERE LYST EMD SP110 SEC11C CD58 TMEM164 RSL24D1 MLLT6 N4BP1 PKMYT1 TPR PSME2 TUSC2 TRIM10 ALPK1 SMARCD3 DYSF TFRC CUEDC1 CALML4 SC5D PTS FBXO7 SACK1D TNFAIP6 TNS1 IFIT3 SPTA1 XRCC4 IL1R2 PDE12 ACSL4 NUCB1 ARL4A NCOA1 NFKB1 MYL4 SERINC3 USB1 BOD1L1 ANKRD12 ZNF148 SLC31A2 PADI2 ACSS2 TNFRSF14 NOD2 TAL1 HES6 CDT1 SKAP2 FFAR3 GLUD2 PIK3C3 NCK2 VCL ZBTB18 DHX58 TGFA FRY TSPO2 SLC35F6 MTMR11 WDR90 OSBP2 CD93 AQP1 TNRC6C FBP1 DENND5A SETD1B KYNU DCAF16 PDZK1IP1 MGAM SEMA4D MCTS1 TLR2 CTNNAL1 SH2D1A ZBTB5 PARP14 NET1 CDC6 AK1 RTN3 SLC37A3 RNF31 E2F1 ATP2B4 APAF1 CHSY1 TAGAP AEN SERINC1 SNRNP35 DYNLT1 XPO6 HCLS1 SGTB SREK1 DMXL2 ZBED11 TNFRSF10B SLC2A1 HHEX HSD17B11 DMTN TDP2 COL18A1 SCYL3 ASPM NKAP UBE2L6 SMOX PLIN5 CPXM1 ADAMTSL4 TRIM8 F13A1 NSMAF STAM CYCS CNEP1R1 CDKN1B KCNA3 RBCK1 MLKL RAB3GAP1 YPEL3 ANPEP LRP10 HDAC4 TPK1 UROD HBD ANTXR2 ZNF341 NDE1 ZBP1 COPG1 UGCG WIPF2 ZNF638 RASGRP4 GFUS TRPV2 FCGR2C ATG3 TOMM40L UBE2S PLSCR1 CHIT1 ORAI2 HJURP ADAM8 KPNB1 STAT3 ENTPD1 GMFG IRF2BP2 MAFG TGM2 LILRA5 ARSA DOK3 FKBP1A LPCAT2 SRPK2 BST2 ZFYVE16 SQOR ADD2 ZNF652 DHX34 ITM2B MIA3 RHD ABR KIDINS220 RNF145 DHRS7
Column: mmc2.xlsx-Table_S2-Table_S2_A_list_of_824_genes_that_were_differentially_expressed_in_Y2_but_expression_of_which_remained_unchanged_in_E2
Caption: Supplementary Table S2A list of 824 genes that were differentially expressed in Y2 but expression of which remained unchanged in E2

Genes (2443): LPP MCM7 JAML ZMPSTE24 PIKFYVE GOLGB1 PLXNC1 PICALM PARP15 OGDH OPLAH SGTA USP34 SLC35H1 NFKB2 PPP1R12C RGCC AGO2 TCTN3 VBP1 TTF1 ARFGAP2 BTLA ADPGK TRANK1 PIM3 MKI67 PSMG4 CROCC RPRD1A PRRC2C EEPD1 SLC17A9 POR EDEM3 DPYSL2 MRPS15 RBM3 DIPK1B PSME3IP1 ERV3-1 PELI1 GMPR2 ARHGAP9 CD2 FANCI WDR1 TMC6 NMRAL1 GPBP1 ATP6V0B ACADS RPSA PSMF1 BUB1 INVS AMPD3 PARN HDAC10 SACK1D PAN2 PTPN18 EEF2K PSMD5 FUCA2 DNAJC13 IGF2R FLYWCH1 NDUFS1 KIF2C CSF3R GALNT14 SLC9D1 PPP1R12A MAPKAPK3 WIPF1 MMP8 YTHDC1 CD79B NUP188 CWC27 SCARB1 HDHD5 VPS39 MARK4 TRIM65 DLAT STK11IP KANSL2 PIP4K2B CAMLG TBP HERC3 GOLM1 MME EPC1 PRG2 DHCR7 GCDH ZNF595 DYSF PTPN12 NEK9 TTLL5 ETNK1 SUN2 QDPR DHX35 RPL14 FRAT1 MSH3 PREX1 GZMM BARD1 HLA-E GMPPB GBP5 STAB1 NIBAN1 FHL3 TRIM10 NFYC S1PR5 RNF32 NIN AMPD2 PRMT2 PTPN22 ABHD3 CWC22 RPL27 DOCK8 CSRNP1 GPS2 SMARCA4 CTR9 SMCHD1 MYO5A CCDC106 GPD2 GGCX COG3 EHD1 DNTT DNAJC30 ZMYND8 LST1 SLC7A6OS HPCAL1 UBC ZFPM1 PTPRJ ZC3H12A VARS1 GPATCH2 ERAL1 ZNF143 PRMT2IP SQOR RRP7A TMEM70 KIF23 DOK3 PSMD1 CHD4 CHIT1 PYGB MCM2 ZNF558 COQ4 GANC SDR39U1 SHKBP1 CENPE CCDC14 MORC3 MAPKBP1 NCLN GCLC ATP7A PPP1R16B AAAS NUDCD1 AAGAB TESK1 APBB3 PEX6 PSMB9 RPN2 MRPL52 BRMS1 STN1 SIRPB1 GALNS KLF16 PARP1 TGFBRAP1 HLA-DMA SECTM1 CYLD AKAP13 PDLIM5 UBXN6 FYB1 EIF4G3 FCAR RRAS EIF2AK4 FASN SART1 POLR2A MGME1 PLIN5 RNF141 HEXB RPL37A CDKN2AIP NPC1 CFDP1 TRPC4AP PSME4 PLCB3 KIF13A FLVCR1 CAT HELZ2 TCERG1 KLF6 PFKL SAMM50 CD83 KIF15 NOP58 UTP20 DCAF12 MTRFR B4GALT5 SLC7A1 MTIF2 C6orf120 ABHD18 CYC1 MRPL4 PSMC4 NPLOC4 EFCAB7 NINJ1 MYBPC3 SEC14L1 USP20 ADGRE1 MAD1L1 EPHB4 SCLT1 SDHB NFATC2 DOCK11 EIF5A CHD8 YTHDC2 SMARCA5 TBC1D22B TBC1D15 POLR2B BANK1 AP2A1 DPH1 RNF31 AP5M1 ATRAID LTBR PRPS2 RARS1 DPEP2 GLI4 DOC2B MAN2A1 IFI30 ZNFX1 DAP MICAL2 METTL13 NAGLU DIP2A AIRIM ATP10A SYK POLDIP2 PRKAR1A DYNC2I1 PRMT3 HEATR3 ZNF488 SMYD2 SYMPK NSUN4 PADI2 ITGB2 SLC14A1 MIIP CC2D1A ANKRD13D ZNF780A ARHGAP1 ADCY3 TMEM216 HAL WDR91 SH2D3C PI4K2B NLRP12 SIPA1L2 CHID1 SRA1 HLA-DMB SLBP USP47 SIN3B RRP36 CATIP WDR75 ZYG11B LYAR CA8 RAB3GAP1 PPP1R16A WDFY4 CRAMP1 SLC15A3 CLASRP LRRK2 JAGN1 NOCT WHAMM TRIP4 POLR3K CR1 MDM4 LASP1NB SDCCAG8 KLHL27 RRP12 BRCA1 ITPRID2 SURF1 NUB1 RUNDC1 PIP4K2C ESD IFI16 ANTKMT SCRIB SRSF2 RREB1 ITGAL AGPAT2 R3HCC1 LMF2 SEC23IP SMG6 HDAC3 SPATA2L MR1 LSG1 THEM4 SLC25A5 VRK2 SQSTM1 FTSJ3 PDCD6IP TOR2A IFI44L EIF3G SLC39A13 PRMT7 NUCLEOLIN MTFP1 NEMF SLC20A1 COMMD10 NUP214 RPS6KB2 MAEA PIK3CG C1orf174 CAD SSH3 FPR1 TLN1 TSPYL1 HLA-DRA SHPRH ISG15 BIN1 CRISPLD2 TSTD2 SLC25A26 AURKB GAPDH KYAT3 EP300 POFUT2 VAMP1 MED16 GAS7 MVP PASK GMEB2 RALGAPA2 CENPF SIGMAR1 POGK YLPM1 CASP9 CEACAM3 FRG1 KRIT1 RANBP3 FBXO7 ITGAM SETX TMTC4 DDX60L NVL UNK RBM33 ALMS1 PTK2B ASB6 CNBP UTP6 ACAT2 SMG1 ACTMAP AREL1 PCNX4 WASHC4 DLG1 NEK6 ARHGDIA DOK2 MPP7 ATPAF1 MAP7 DELE1 CEACAM4 RECQL5 NOC2L NUP133 DGKQ ALCAM WRAP73 KLRC3 PTPRE STIM2 BRAT1 YPEL5 NELFA TESPA1 FGD2 SNX29 CEP290 PCMT1 DNMT1 DCPS DUSP22 SMPD1 RPN1 SMARCAL1 UTRN AP3B1 TNPO1 NBN CIRBP WDR76 ZNF668 UXS1 HACL1 EXO1 IQCE FLT3 ARHGAP26 SLC30A9 CERS2 MYH10 TOPBP1 PCGF3 INAFM2 CLEC16A PYGL ABCB8 PTGES2 ATG2A DUSP6 BICRA SLC12A9 CSNK2B COX6B1 PRKCD SLC25A43 MCEE MAVS NME4 TJP2 GSAP LEPROTL1 IFRD2 ARFRP1 QTMAN PFKP AZU1 ARHGEF18 SMARCA2 ABCC5 ICE1 ZNF598 PHRF1 ATP6V0A2 SUPT5H TLE3 KPNA2 AAMP ATXN3 ICAM1 SFSWAP AKT1S1 ANKRD22 HOPX CPT1A DCLRE1B XRCC1 EEIG1 SNRNP200 DNASE1L1 TTC39C CCDC88B TANGO2 UBR2 APOBEC3G SEC13 TNFRSF10D EHBP1L1 PSMB1 SYNE3 UBA1 DUSP18 DENND4C PCNT ACOX3 LZIC NELFCD PDE4DIP OASL TRAF3IP3 ABT1 SRBD1 SKA3 TEP1 NAA38 SORT1 MPDU1 BCR DLG4 CEP85 N4BP2 NDUFV2 TRAPPC9 TNRC18 TMEM128 OAS3 IFFO2 AKAP8L KIF20A PRDM15 TMEM91 ISYNA1 DEMA1 ZBP1 SLC25A1 SLCO3A1 NIPAL3 IQCB1 CABIN1 TAF10 CACTIN VRK1 HLA-DQB1 CCDC61 CEP120 ADGRE2 TFRC DICER1 PIWIL4 RIF1 ESPL1 STYXL1 SLC19A1 RAB11FIP3 SRP72 VPS18 GCNT1 HEATR5A DENND6B LOXL3 SPG11 EPG5 EPRS1 SKAP1 REPIN1 TRPM2 RGS18 FHIP1B PLCB2 MYCBP2 RNF144A PNN TNPO3 KNTC1 ADGRE3 CPSF7 CARHSP1 RAB1B HNRNPM PCNX3 CYBA GAK MRPL32 NFKBIA ASRGL1 IQGAP2 FYCO1 ARF3 EXOSC7 ZNF638 VPS41 PRSS57 TARS3 VPS11 ZC3H3 PRDX5 TRAPPC3 RABGGTB LAMTOR4 ANKRD6 INF2 GM2A TDRD9 MTG1 DNAJC10 SPTA1 DPY19L3 MRC2 ZNF507 RNF123 CCNB1 PSAT1 ARHGAP25 TYW3 MIA3 ZBTB37 STAT5A MPI SUN1 PEPD SGPL1 HNRNPF UNC13D INO80 ZNF76 LAMB3 ZC3HC1 AFG2B SLC39A10 RNMT TEX10 VAT1 POMGNT1 MCCC1 PHF11 CCT3 NIPSNAP3A DSTYK GRIPAP1 WDR7 ZC3HAV1 CAPN10 ADRM1 TMEM71 FCRL5 NAXD GRINA DENND4B LSP1 SKIC2 CCHCR1 HIF1AN MIGA2 MUS81 TMBIM4 EPSTI1 R3HCC1L MDH2 CEP250 TACC3 UCP2 ATP11A FRMD4B TGFBI ZBTB40 DNASE2 RORA SELENOO TAF1B NOTCH1 GPR65 METTL25B WWC3 PES1 DGKG SRCAP UBASH3A RPAIN FPGS FCGBP MYO15B USB1 EML4 BSG COL1A2 TMCO4 AARS2 SZRD1 PIP5K1C MED25 CYFIP2 TAGAP LIG1 DEF6 CFAP45 SPSB3 HCFC1 ICAM3 SHCBP1 SHARPIN TCF25 KIF22 FNDC3A NAA50 NLRP2 SRC SLC38A2 STX6 ADPRS COQ8B MRPL40 GTPBP3 BRI3 SUSD6 ENG RDH13 AVL9 INPP5D ZFR ARHGEF3 B4GALT7 TMEM120B CDK5RAP3 JAK1 CEP43 SPI1 NFKB1 NAGA PRORP ACADM KAT8 COPG1 TNFSF14 DMXL2 ARHGAP45 SPART USP8 MCM3AP LILRB3 OLFM4 RTTN SELL MORC2 RUBCNL NGDN TUBGCP2 ARHGAP24 SLC25A25 DRC2 AKAP9 PIF1 PIAS4 ING5 ANPEP ITGAX G6PC3 NR1H2 RRP1B RASA3 RNF213 CD163 ERN1 KDM4B MYSM1 MRPS27 STK17A SLC22A1 LMAN1 MOB3C C3orf38 AIMP1 MAPK8IP3 PLEKHJ1 DDX20 MROH1 SECISBP2L GAB2 PIH1D1 LILRB2 PIEZO1 ACTG1 TTC13 APC SSU72 SGSM2 SORL1 CD47 DUSP3 NUP58 DNAJA4 PSMB6 CPA3 DDX54 MVB12A ITGA6 IRF2BP2 LIMK2 ZNF326 ZDHHC12 THAP7 ALDH9A1 MTMR6 TMEM259 RXRB SEC31B AKR1C3 RABL6 ZBTB2 TCF3 SRRM2 GPATCH1 POLD3 ATP9A CERT1 CIAO3 PGGHG LYZ IL27RA DDOST PCTP AIF1 VIPR1 SKIC3 ITPK1 DCTN1 CD1D C2CD3 NAXE WARS1 HAGHL STX2 TOR1A ARSG RBM23 CARD8 IREB2 UBR4 ANKRD16 VAMP8 MIOS LRRN2 LAPTM4A ATIC ACAP3 FH SF3B3 KIFC2 DNAJC7 LZTR1 MZT1 RAB11B DGKE HUWE1 PTPN1 PRTN3 ABHD16A FCHO1 POLR1E POLR2L EXOSC10 LRRK1 SYTL3 ULK1 UQCC6 NUCB2 SYNJ1 CLCN3 USP48 UBTF VCAN SLC2A11 LTF VPS13C LYPLAL1 PPP5C ACO2 ASPM ZNF683 MPHOSPH8 SNAP29 DVL1 GZMA PTCD3 ANKS1A FAM174C SPON2 NDC80 GTF2H4 COQ2 AKT1 EIF3A PITRM1 SEC16A KIN CLEC12B PEAK1 DOP1B TAPBP FOXN2 GOLGA1 FUT8 SELENON ILK MRPL54 CTNNB1 TMED3 ABRAXAS2 RPS14 POLR3D MTMR1 RFC1 AGL UBP1 RBM19 TRIM58 CLIP1 PKLR STX5 RGS3 DHRS7 LPCAT1 ATP2B1 MTMR10 UAP1L1 SCML4 MLYCD MAST2 ADAM8 KRAS NIPA2 TTC31 LY96 DNTTIP2 ASAP1 EIF2AK3 BTNL8 PSMD13 RPS9 ZNF18 INPPL1 PREP CANX PSMB4 HERC2 SLC26A8 AAK1 CCDC50 EEA1 TAF6 SPOUT1 PDCD2 RNF175 COQ10B CD101 ATG16L2 TBC1D20 PIGN SEMA4B MTHFR ANKRD40 ABCA1 BCL7A TSR1 SIPA1 PPT1 COASY GNS ERBIN GRSF1 SCARF1 ECH1 BET1L SNX30 TRPM6 CUL7 FNDC3B ZNF160 HIBCH FAM228B DAP3 LRWD1 CNTRL CSGALNACT1 DNAH1 CCDC47 ACAA1 NLRC4 EEF2 UBAC1 TPRKB FBXO42 FCRL3 ST3GAL4 ARAP2 SLC68A1 PSMC5 CPPED1 TYK2 ITM2C ZMIZ1 ELP1 RHOT2 KAT2B SMAP1 CRACR2B BAG6 MBD1 PCSK7 SNX12 MRPL23 ARHGEF12 DUSP1 MEF2D MBD2 KIF20B SLC25A39 NCOA1 OSGIN2 TIGAR HEATR5B PDIA6 GCN1 F13A1 GZMB LIN54 ZNF800 ASAH1 SIVA1 NMD3 ALS2 CXCR2 NLRX1 ABCA2 CAPN15 FLI1 IP6K2 SYNRG MAT2A RARA DNMT3A EIF2B4 GTF2A2 SMTN NAA25 CDC123 MIDEAS SERPINF1 NFKBIZ HECTD4 PTPN6 USPL1 HLA-DQA2 PRKD3 SIGLEC9 GTSE1 FAAP100 FAM177A1 RFX5 SAP130 SPINDOC CNOT4 KCNH2 MADD MBLAC2 SCO1 HIP1R CDC42SE1 ANKS3 NRDE2 PSTPIP2 TRAK1 THBD MMP9 PIP4P1 SREK1IP1 APOL4 TBC1D2B IMP3 FCER2 RCBTB1 DDX43 STING1 PADI4 NTAN1 FXYD5 MROH6 TOGARAM2 SYNE1 ZC3H13 TMC8 CEP164 PRKD2 LCP2 MGA SNX6 YEATS2 PPTC7 BCKDK ADAR DDX1 CLSTN3 DPYD KLF7 CRY1 PCNX1 GATAD2A NAA16 PLEK RNF111 SP100 ARL6IP5 UBXN4 DHX37 CDK10 AIP HPS1 KDELR2 PARVB ARHGAP18 STIMATE-MUSTN1 SH2B3 DPM2 RTCB SEC11C PCYOX1L BIN3 ZXDC HCLS1 ALDH16A1 BRAP SLC49A4 PLSCR1 TNFAIP3 OTULINL PRPF40A BCL10 CASP4 SMPD3 KDM3B TMEM176B GGA1 CLDN15 SYT2 CHD2 DDHD1 TXNRD2 SKIL MINK1 SLC39A11 SF3B1 PLCG1 MAN2B2 ABCA13 PSD4 CLEC12A TAF8 PLOD3 PHF20L1 LMNB1 SLC28A3 NEDD4 ATP5MC3 STK32C SCAP KAT7 SLC12A6 PDCD4 BCL2A1 CTSC SBNO1 ERI1 BMAL1 ZNF202 CHFR TRIM22 CELF2 ARFGAP1 GPSM3 EIF4G2 RASGRP3 FBH1 SLC8B1 TIMELESS RNPEP DGCR2 BDP1 COG5 ST3GAL1 SH3BP2 DOCK2 CEP104 ISG20 METTL22 INTS1 RAB11FIP1 XPC DR1 DLGAP4 SPECC1 MMUT CUEDC1 HEXD ZWINT ATR JMY TELO2 NAPRT ZFYVE26 MICAL1 BPI SPTY2D1 MYBBP1A MAPK13 POLR2I GIGYF1 GPR35 TFEB CMPK1 AURKAIP1 KIAA0040 MAP2K7 MARK3 WDR18 MCUB SPHK1 MAP7D1 RNASEL ITCH LHPP ZNF487 NUP93 VARS2 ANKRD52 BST1 TTC27 ALDOA PPP1R3E LTN1 ETFRF1 ACTR1B KATNIP DPP7 NUP85 MLLT1 ATP5F1B DHX34 DNAJA3 IKBKE FECH UGGT1 MICB ARID4A LCP1 LLGL1 HECTD1 SREK1 TRABD PLAAT3 DHTKD1 TGS1 CTC1 ARSA STXBP2 GPR108 PDHX MCM6 OSBP2 ERCC6L2 KDM3A TBXAS1 SLC35B3 FMNL1 ATG9A ANXA6 PTGER2 GON4L RETREG2 C1orf21 PLRG1 ARCN1 HSBP1L1 CD177 RINL DCAF11 PSMB3 GNL1 KRI1 TSPAN2 SCCPDH NDUFA8 PWP2 RIN1 DUSP12 COG4 TGFBR3 E2F2 FCN1 MTR CPQ CD22 DNA2 CMAS ANKRD9 CAMK4 HAUS8 CEP89 NFXL1 AGO1 DHX58 ITPRIP NAGPA SLC67A1 TRAK2 SAMSN1 SLC15A4 TSPOAP1 HUS1 EIF4EBP1 DPAGT1 ATP2C1 KMT2B MIB2 WDTC1 DOHH RABAC1 SLC15A2 LAG3 DNHD1 PLBD1 MRPL53 TRAPPC8 WDR46 NUMA1 CDKN2D CPOX IL10RB MED15 SEC22C RAB44 G0S2 WWP2 ARHGDIB BLTP2 CLN8 ATP5F1A ZNF512 MGRN1 IRAG2 TKFC ANKRD17 SLC11A1 PMPCA DNAAF9 MAF1 EPS15 NBEAL2 DNAJB9 HDAC4 CNPPD1 TMEM43 CEP295 NDUFS8 PRPF4 POLR3F CCDC6 RPS27L RPUSD4 LENG8 HIVEP2 IGF1R HBS1L ZNF44 PLEKHO2 TMEM50B INPP4B COQ9 IRAK2 BAHCC1 SATB1 DENND3 TMEM129 FNBP1 APPL2 KPNA1 R3HDM2 ZBTB43 TBC1D9 TTC38 CMPK2 OSBPL5 FNIP1 CCAR1 ZNF333 IGHMBP2 ACP6 ZFC3H1 ACOX1 SRRD KLF11 HACD4 ADGRG5 L3MBTL3 RAE1 CTSW SYTL1 REC8 SNRPA UBALD2 SLC16A5 PNPLA1 AGA RBP7 OPTN NFRKB ODF2 CPNE3 ORAI2 PITPNM1 ALG9 ISOC2 RANGAP1 SUPT6H DDX52 KIF19 TENT4A PIK3C2B USP15 NMT1 HERC4 PIP4K2A EML3 TASOR2 BCL7C OLR1 EXOC4 TRIB3 UGCG IL16 LDLRAP1 GNLY CTSS SEMA4D NADSYN1 POFUT1 GEN1 PLAAT4 MED17 MIPEP FBXO38 F11R FAM193B CBLB SCAMP3 ITPR1 AP1B1 BTAF1 ITPR3 HDAC8 RABEP1 DDX18 NCAPD2 SIPA1L1 PIGB SP110 PLXNB2 GRK2 SLC4A2 REXO1 DNM2 HLA-DQA1 VPS53 TES IARS2 TRAP1 RAB21 ACTL6A TROAP GNB2 CYSTM1 MYBL2 SYNGAP1 OSBPL7 SLC22A31 PRRC2A CCT2 CAPNS1 CD320 IRAK3 C2CD2L CDC25B GOLGA3 DHDDS PKD2 NXPE3 MBTPS1 ZNF430 CCNA2 PLCD1 PLS1 CEACAM21 SLC35E2B DYNC2I2 PIGQ POLQ MYO1G ATP2C2 TRIM28 SCO2 LAMTOR5 SNX13 CELA1 BCKDHA MX2 FAM120AOS LRRC47 CCND3 EXOC6 RPTOR ADA2 SLC24A3 SGTB NUP155 ZNF106 SNX1 WDFY1 WDR74 TOLLIP ERP44 CDT1 UPP1 LILRB1 GRHPR ZYX RLIG1 USP37 NSUN2 LRIG2 RSL1D1 HLA-DQB2 PAQR8 KDM4C CTSZ ECHS1 ABCF2 SLC9A8 PPCDC VPS8 TSPAN17 TARBP1 MEGF6 ROPN1L KLHL6 CARS2 DDX60 ARID3A MEFV SPSB2 RBM6 RAP1GAP2 MTOR DLGAP5 P4HB NAT10 ZNF862 CD5 TMX1 P2RY2 CIITA TNKS RASGEF1A H6PD PNKP SMARCB1 TC2N KDM7A ANKFY1 KMT2D CCDC66 LILRA1 SLC22A16 CEBPZ SLC45A4 CCDC69 MOGS LRIG1 ZFTRAF1 SART3 PARP4 FCHSD1 ARAP3 SLC43A3 TAOK1 KATNA1 IPO4 NCOR2 ADGRG1 SBNO2 KY STK38L RAB11FIP4 GABARAPL1 CPNE5 ITGA4 PECAM1 THG1L NCOA3 BIRC5 OAS1 CEP192 SPTB ATG10 OSGEP TECPR1 CDK11A JAG1 FCRL1 CD226 BMP2K STXBP3 BMPR2 PLD3 CDIPT PJA2 CASS4 IL10RA AQP9 CEP85L KDM2A TMEM201 EEFSEC GATD1 CXXC1 EAF2 PLK4 ENGASE WDR90 PRG3 DROSHA MICA HCN3 NLE1 IFT52 MYH9 NUP160 CCDC9 CHD6 RPL30 ALDH4A1 PAG1 RCAN3 BRD3 ISOC1 SLC2A4RG PATL2 ATP8A1 ARL8A TMCC3 MDFIC DOCK5 TTC3 E4F1 CLTCL1 CHD9 PCMTD1 LRSAM1 CDC34 EML2 CCDC18 RBBP6 RPAP1 CNOT3 RHBDD2 DHRS3 RCCD1 EXOC2 LIPA KPNA3 GAA PLAUR CDC5L TRIM9 MFSD12 WNK1 LAMP1 ETS1 REPS2 GRAMD4 CTSB RANBP2 MMADHC ABCD4 PRDM2 LPCAT2 KDM6B ADAMTS10 NCOA2 PLOD1 MOB2 CCDC12 MANBA CAND1 PHKG2 GSTM1 DHX57 FDFT1 MEPCE SYNJ2 AGTPBP1 PIGK EVI5L MCPH1 UBE4A PDXK CHSY1 ASH2L INPP1 SLC22A15 NUBP2 GALC KIAA0319L VCP NDUFAB1 SURF6 EPHX1 FBXO44 NDUFB9 GNPAT IL18R1 CAMK1D TPP2 HEMK2 PLXDC2 NUP98 DIP2B XPO7 RAB3IL1 HELQ TOR3A RPS6KA1 CDK5RAP2 IFI35 ODF2L ITPRIPL1 FGD3 MPHOSPH6 HADH GPBP1L1 PTGR3 CHD1L ELF1 IRF2 GLUL SEMA3C MAP3K5 LRPPRC TRIP6 DZIP1L BCL2L11 AHSA1 MAP2K3 HK3 MYO18A NAIP AKAP1 MIDN PPIL2 WDR81 SFI1 UBASH3B NOP56 MTRR STK24 EHMT2 SCAF1 GPRIN3 BLZF1 SMG7 CTDSP1 OBSCN ASPSCR1 ANK1 NR1D2 ZNF592 GOLGA2 PLIN3 SIRT6 HPS4 ALDH1A1 CANT1 UBQLN1 MBOAT7 LMNB2 LIPT1 PRKCQ ENTPD4 SOAT1 RNF144B TUG1 ACSL1 MC1R PGLS EXOC1 NCBP2 LNPEP WDR45B PAIP2B JADE2 UPF2 ANKRD27 MTF2 FAM13B RFWD3 MCM9 SPTAN1 NOL10 PAFAH2 NOL6 RBM5 ARHGAP30 MAN2A2 ZSCAN26 VPS51 IL2RB AEBP2 KDM5B PDPR GPR137B PSMA4 HBB CARD11 BLK TMEM143 SMARCAD1 POLR2C EIF3B UVSSA TNFRSF1A UBE2I AP3D1 SNAPC4 VPS33B HLA-B VAMP5 CD200R1 ITGAV CAST MACF1 ECE1 TNIK SLC22A5 POC5 NEIL2 CHEK1 CHST2 MPZL3 OSBPL3 USP36 KANSL1 TONSL TBC1D13 PFAS ACSS2 TM9SF3 GSK3A NUP210 DDX27 ZC3H7A NCR3 CTBS COPS7A ZDHHC6 ALPK1 USP5 ZNF706 PRKCB PLAC8 CD2AP SBF1 CABYR BIRC6 CHMP2B BAZ2A TRMT44 FERMT3 RASGRP4 ATP8B2 GNA15 COX6C FUS TMEM218 AKNA LONRF1 TMEM63B PARVG GATD3 MTMR4 KRT23 EXO5 LSS HERC5 CAPG TP53BP2 ATE1 USP45 GLMP SPEF2 KCTD20 TIMP2 CERS5 CAPN3 MON2 EFHD2 MAP3K1 MYL12B PTBP3 TTC9C SACM1L IRS2 TCF19 HGSNAT GOLGA5 ZCCHC2 THUMPD3 TMED5 BEST1 ZFP62 GNG2 FAM120A ZFP90 CNOT1 GRAMD1A SLC2A9 MED13 MON1A SPATA20 SPARC PGM2 FYTTD1 GCC2 CLUH COL18A1 KDM4A ADAMTSL4 POLE FAM184B KDM2B NDEL1 ILF3 GYPA SMAP2 LRCH1 BLVRA CHPT1 ABCC1 ARFGAP3 MRPL28 APBA3 TUBGCP6 UBE2D3 NAA60 UIMC1 TPCN2 CWF19L1 GBE1 APBB1IP MEF2A SIGLEC5 TRAPPC11 SPATA33 MCTP1 ETS2 ACTR8 RIT1 ITGB1 STK17B PHF21A MYO9B ABI3 KIF16B ACBD5 ABCA7 UBR3 XRN1 CDCA4 TAF2 HLA-A BAZ2B GSPT1 JARID2 VPS26C NDST1 TTC24 SLC37A4 CAPN2 USP28 ATP11C STT3A CAPN1 CLCN7 TASOR PRKCH BHLHA15 RGP1 BRICD5 ZDHHC16 PRKDC F5 HSDL2 SWT1 ABCD1 PKN1 RRBP1 PIK3AP1 MXD1 TXNL4A TDP2 VCPKMT CD151 CYP4V2 RASAL3 FES NMRK1 RASSF2 TFAM PIK3R2 SNX19 TBCD SEC31A HACL2 SLC44A2 SP140 MYPOP CCDC86 METTL25 TMEM63A METAP2 MEN1 SLC2A5 FRA10AC1 TTC21B HLA-C TRPV2 DLG5 MAST3 PTPN7 TFR2 MMS19 ARL3 PRRC2B UBE2O TXNDC11 CHTF18 MNDA RRP1 ENO1 AGRN TRIM56 SWAP70 CCDC57 BLTP1 TNFRSF10A ARHGEF7 VPS13D ZNF335 DDX59 PLXND1 PLCG2 CDCA7L NSDHL KCTD17 PUM3 COMT COX4I1 CRNKL1 CORO1A AGER KDM1B MCM4 LEMD2 KIF1B RRM1 SCRN2 LRP1 EMILIN2 CLC QSOX1 MRPS31 ITPR2 FRYL C4orf33 MLLT6 C2orf76 GATC PINK1 ATP8B4 RNF187 POLR1A MCEMP1 FLCN SH3TC1 ATP13A2 CD3G ATRN FLNB PPA2 RPA1 CD19 ESYT2 BRWD1 MGAM CD46 MAN1B1 CTSK CALCOCO1 TMEM87A DCP2 NELFB ATG4B POLD1 ARHGEF11 USP22 MIS12 NR4A2 PHF1 GLG1 SPTBN1 TAF1C SYNE2 PLB1 RNPEPL1 NCKAP1L CD96 AP5Z1 ERAP1 SDF4 B3GALNT2 MATK GET1 IL4R WDR13 PPP4R1 SLC12A7 DENND11 ATAD2B SPTLC2 ABHD12 ISCU ZDHHC5 ACAD10 DIDO1 MELK NCF2 CCAR2 STIM1 ARNT NUP153 SLFN14 RMDN1 USP24 TBC1D17 SIGIRR TPM1 SLC25A20 MFGE8 KLC2 CRTAP NTPCR ACLY ACTB LGALS8 MTA1 ST6GALNAC4 THOC5 LY6E OSBPL10 CLPTM1 DTL THUMPD1 ATG3 DIS3 OSCAR TMEM86B ALDH3B1 CTU2 TAOK2 MBTPS2 SLC4A7 PDCD11 STAM SRRT MON1B KATNB1 GORAB EIF4E2 TSC2 ATF7 GOT2 KIAA0930 GCC1 TMEM107 TCL1A MAP7D3 AGFG1 CTNS SNRPD3 PLD1 TAB3 EXTL3 NCBP1 CYTH4 ZFYVE27 RPL21 TAF1D TSEN15 GBP2 ZKSCAN8 NOP9 NUP88 CORO2A ULK3 RIPOR2 CHERP KIAA0586 TCIRG1 UBALD1 ANO9 ACAT1 U2AF2 HPS3 S100P ATP5PO LOC400499 MDN1 SMYD4 ITGB3 SUMF2 GUK1 SLC5A6 INPP5E SMPD2 HYOU1 ZFAND2A S100Z DCTN2 RICTOR IQGAP3 PHC3 RUFY1 EPN2 CALR GPX4 SRGN ANTXR2 EGFL7 NXF1 CARS1 MPND ARAP1 ELL GATA2 LBR RB1CC1 HSPD1 MRPL37 HEATR1 MAN2C1 STK10 ACTN1 GUCD1 MAGED2 FBP1 ATP2B4 HNRNPUL1 AOAH NSMAF GLYR1 EXOC3 DYNC1H1 ELK3 COL1A1 WDR43 NRDC TRAPPC10 NIBAN3 SVIL ACADVL PCOLCE2 EIF4EBP2 RFNG HTT ANAPC4 IFITM1 HAVCR2 SLC25A37 ACAD9 CD4 MRPL30 TRAF3 WRN ITSN2 RIPOR3 PTPN23 BIN2 PMM2 ZNF708 RMND5A LPXN CUX1 DNM3 DYNLL1 DHX30 ZNF429 DERA PREB MX1 CHAF1A PSMG1 MLX CCDC124 UBXN11 CXCL16 ELAPOR1 FANCA GIGYF2 SMC5 JAK2 UBE2J1 MLEC CNDP2 SIPA1L3 MRPL49 CNTROB SRGAP2B EMP2 DAD1 OCEL1 ARHGEF40 KLC4 ZNF236 INTS8 PGM1 ARRDC2 MRI1 RASGRP2 HIPK1 TSPAN3 TIMCC FIG4 ADI1 CHI3L1 TAPBPL ASNS MVD VNN2 GIT1 CHST15 DAGLB DNPEP NSMCE1 LDAF1 DNAAF5 MAP4K1 EVI5 SETDB2 NDUFB1 ZMYND11 CDAN1 COQ8A MRPS9 CST7 TK1 TGM3 CRYBG3 DMTF1 LASP1 PSMA7 TXK ARHGEF1 TAP2 SH3GL1 NUAK2 RIPK1 LETMD1 GMDS MCTP2 TBC1D4 GBF1 LRPAP1 SH2D3A JRK EFR3A CRAT ERI2 CD44 TCEANC2 SLC44A1 TMED4 RHBDF2 HERPUD2
Column: mmc3.xlsx-Table_S3-Unnamed_19
Caption: Supplementary Table S3SNPs in three samples annotated by SeattleSeq

Paper: PMC5339410
